Paper: PMC7176739 (part 7 of 8)
Source: Rummagene, which extracts columns of genes from supplementary tables. Genes are given as human symbols even where the study used another organism, and not in the table's order.

Column: 41467_2020_15521_MOESM4_ESM.xlsx-1_21_SA_vs_WT_cytoplasm-Gene
Caption: phosphorylation and the IR signature are causally linked. To investigate this question, we considered SRSF**1**  Supplementary Data 1
Genes (530): SRSF11, HMGN1, PDIA3, ALDOA, ACP1, SAP18, PNN, RRS1, HNRNPR, TRIM28, EIF4A1, H4C1, DKC1, S100A11, RPL22, RPS4X, ADAR, PHGDH, RPS6, PABPC4, GAPDH, RPS27L, RBM3, RPL12, COX7A2, DHX9, HSPA5, SLC3A2, HNRNPH3, EEF1G, FEN1, CBX5, ARGLU1, SAFB, RACK1, RPS24, KPNB1, RPL13, LYAR, PCBP2, RPL7A, LMNA, HNRNPL, RPL19, MYL6, RPL21, POLR2A, HDGF, C3, EWSR1, SRSF9, RPL10, PRPF40A, PSMD3, P4HB, RPL9, SNW1, CCT6A, CHD1, AARS1, RBM8A, MRPL46, LSM14A, HADHA, PDIA5, EEF2, MCM6, SRSF10, TXNDC5, HYOU1, PRPF8, RPS13, SRRM2, FUBP1, NUDT21, ANXA5, RPL32, MCM3, MCM2, C19orf53, CCT4, SRSF1, RBM26, PSMA2, PDIA4, RPL14, TOP1, HNRNPA3, SMNDC1, SNRNP200, KCTD5, SRP14, RPS25, YLPM1, NUSAP1, HP1BP3, PARP1, HSD17B10, PPHLN1, CPSF6, TES, HNRNPK, SLIRP, BCLAF1, SNRPD2, RAN, DDB1, HMGB2, RPL36AL, RBMX2, FLNA, SFXN1, VIM, CNBP, IQGAP1, POLR2E, SRSF3, SNRPE, ACTN4, RRP1B, EIF4A3, SF3B2, TRIM21, H3C15, ERP29, YWHAE, PCBP1, SRSF4, ELAVL1, NNT, COPG1, TXNDC12, PFKM, DDX5, TRAP1, CLNS1A, NOP2, EIF3A, DDX41, HLA-A, RBM28, H1-5, NDUFS3, PSMA7, VDAC1, NDUFB10, SARNP, MCM7, TMPO, U2SURP, RPN1, SNU13, NOLC1, XRCC5, RPL35, BUD23, NOP56, TRMT10C, DLAT, SLC25A3, RPL24, DDX17, STK38, RPL30, TMEM109, THRAP3, GLRX, ANXA6, EIF3E, SSB, PRP4K, ACAT1, RBM10, EIF3B, RALY, SNRPB2, ATP1A1, NDUFS1, RPL8, SRSF7, PABPC1, RPL23A, HSPD1, HCLS1, RUVBL2, AHNAK, RPS15A, SLC25A5, PRDX2, IFI16, MRPL34, FRG1, PFKP, PA2G4, LRPPRC, TUBA4A, EIF2S2, RPS19, NUCLEOLIN, LUC7L2, MYH10, YWHAZ, RPS27, MYO1G, RPL3, ICAM1, CANX, CCT3, PSMC3, RPS27A, EIF3L, PYCR1, RPL34, PTBP1, TAGLN2, SNRPD3, UQCRH, TMA7, RPS16, NPM1, RPL23, GTF2I, HMGN2, RPS2, RPS9, PSMD2, ATP5PO, TUBB, ATP5PF, IMMT, ENO1, U2AF2, MDH2, NDUFA7, PPM1B, TUBA1B, CCAR2, PAK1IP1, AIFM1, RSL1D1, YWHAQ, TUBB4B, PSIP1, HADHB, RBIS, PRPF38A, ZC3H18, ARCN1, TCEA1, WARS1, RPL5, DHX15, UBAP2L, DLD, SNRPA1, EIF4B, EPRS1, RBM17, PKM, CORO1A, ILF3, FASN, SSBP1, HNRNPUL1, SNRPD1, RPS28, COX5B, NOP10, TKT, RPS8, CIRBP, RPL27, COPB2, DDX23, PRDX1, FBLL1, PUF60, HNRNPH1, FBL, RPL29, HNRNPU, RAP1B, SLTM, ACADM, ARHGEF2, IMPDH2, SSRP1, CPSF7, RPSA, SUB1, RPL10A, TRIR, MSN, BUD31, MAP4, PDCD5, H1-4, CCT5, RPL11, PINX1, ZNF326, RBM15, RPLP2, PSMA5, LASP1, MTA2, SRSF5, RRBP1, SRSF6, CALR, DSG1, PRMT5, CD48, SF3A1, HSP90B1, FAM32A, SRRT, TMA16, ESF1, RPS17, MAP7D3, MAPRE1, ATP5ME, HNRNPC, MRPL43, RPS12, SND1, LARP1, COPA, MFAP1, TUFM, MRPL12, RBM25, HNRNPM, CHERP, RPL35A, SF3B3, FABP5, ACIN1, SF3B1, ATP5PD, ADRM1, PABPN1, TPI1, PSMA3, KHDRBS1, FAU, RPL18A, CCDC59, RPS7, SPCS2, GANAB, HNRNPD, ATP5F1B, PSMC5, ATP5F1A, EDF1, ERH, RPS29, PDIA6, SERBP1, EFTUD2, PEBP1, EEF1D, PPIB, LRRC59, RPL18, YBX1, CWC25, SHMT2, AIMP1, CALU, MYH9, HSPB1, NDUFS6, DNAJC19, RP9, RPL4, GBE1, MYBBP1A, PDAP1, ILF2, MDK, FUS, LDHA, SNRNP70, CCT2, H2BC21, SRSF2, MRPL14, CCT8, PFN1, MATR3, PRKDC, HNRNPAB, RPL6, DDX21, B2M, PSMA6, TRA2B, NKTR, TMED10, PSMA1, RBM39, XRCC6, RBM14, PSMC2, DDX39A, TXN, RAC2, NDUFA5, SNRPF, CHTOP, HMGB1, TCP1, RTCB, RRP8, PSMC4, NIFK, ACTG1, RPS20, NOP58, HSP90AB1, GNL3, SNRPA, RPL28, HNRNPA2B1, MCM4, SLC25A11, RPL31, PARK7, IL16, RPS3, TIMM44, DARS1, ATP5F1C, DNAJC10, TRIM25, PRDX6, LONP1, LGALS1, PPIA, NARS1, SNRNP27, U2AF1, EIF3I, ZC3H14, GSTP1, COXFA4, STK38L, VCP, NONO, RPS5, HSPA8, RPS11, TAF15, KRT1, PSMD11, RBMX, EIF2S1, HNRNPDL, COX4I1, HNRNPF, RUVBL1, CCT7, S100A4, PGK1, PHB1, UQCRC2, RPS18, PSME1, RPL15, LSP1, SEC62, RPS23, PSMD4, CCAR1, KHSRP, RBBP4, CCDC124, MAT2A, LGALS3, RPL38, LUC7L3, HSPA9, RPL27A, PHB2, ZNF593, PPIG, HLA-DRB1, SYNCRIP, ALYREF, PRPF38B, KIF11, RPL7, COX5A, LMAN1, RPS14, SREK1IP1, VDAC2, WDR77, POLDIP3, SRRM1, NCOA5, PRPF31, TRA2A, VAPA, SUCLG1, MRPS12, DCD, KRT2, RPS15, HSP90AA1, BANF1, HNRNPA0, ATP5PB, SFPQ, GAR1, RBM27, FIP1L1, IRF4, PSMB1, RPS3A, RCC2, DSP, SART1, CFL1, TXNL1, C1orf35, MT-CO2

Column: 41467_2020_15521_MOESM4_ESM.xlsx-1_22_WT_vs_ctrl1_cytoplasm-Gene
Caption: phosphorylation and the IR signature are causally linked. To investigate this question, we considered SRSF**1**  Supplementary Data 1
Genes (646): HMGN4, H3C15, RPL31, PARP1, SRSF4, KPNB1, ATP5IF1, NPM1, DDX23, TRIM28, PSMC2, TRIM21, CHD1, MCM2, RPL23A, RPS29, HLA-B, RAP1B, LSM14A, CCT4, VDAC2, TUBB4B, ATP5F1A, HNRNPA3, HADHA, RPL29, EIF3L, SRSF11, GANAB, HSD17B10, LTV1, KHDRBS1, PHF3, LDHA, CYC1, MSN, MRPS12, SSR4, STK38L, FRG1, TAP1, LYAR, MAP4, FUS, PRMT5, PSMD13, RPL10, FAU, STK38, ACIN1, RANBP2, MAP7D3, CIRBP, SRSF6, DHX9, PSMA2, HNRNPK, SREK1IP1, U2AF1, PGK1, RPL6, RBM15, SSB, SF3B3, PRP4K, PSMA7, NUCLEOLIN, RSL1D1, TXN, NDUFS1, MRPL12, PSMC5, SCAF11, RPS27A, ZDBF2, ZNF326, P4HB, RANBP1, DDX41, SRSF3, STT3A, FABP5, PYCR1, ATP1A1, HLA-DRB1, DHX37, RPS24, DDB1, VIM, DDX46, MRPL45, ANXA5, PFKM, PSMA1, PNISR, HSPA5, NDUFA7, POLR2B, RPL35, DLD, ZNF24, GLO1, TFAM, FMNL1, RPSA, SRSF1, LSP1, NOL10, MCM5, GLRX, REPIN1, FIP1L1, ARHGEF2, H2BC21, RPS3, RACK1, EIF2S2, MRPL36, SNRPD3, SNRPB2, RPL4, ILF3, PUF60, MCM3, AIFM1, USP36, HNRNPD, CBX5, RBM25, HSPD1, C19orf47, AARS1, MRPS18B, RAC2, PPHLN1, NARS1, YWHAQ, LGALS3, RPL15, CIRSR, HNRNPC, EPRS1, BANF1, LCP1, RUVBL2, GAR1, MBD2, RPL36AL, CALU, CCT7, DDX5, SPTBN1, HSPA8, LARP1, SRSF9, CCDC43, DARS1, HLA-A, TMA7, BCLAF1, PRPF38B, SNRNP70, SRSF10, PSMC6, RALY, PDIA5, GSTP1, PSMC3, NDUFS2, PSMD11, ATP5PB, ACP1, PSMC4, HYOU1, ERH, TCEA1, DNAJC10, SAP18, JAK1, RPS5, COX6C, SEC62, CCT2, NAMPT, SAFB2, HNRNPH1, NDUFB9, PRPF8, SMNDC1, COX5B, GNL3, IQGAP2, CAD, RPL35A, PPIB, NOP2, ACAT1, HNRNPUL1, RPL21, RRBP1, FBLL1, PA2G4, SUCLG1, ATP5PO, PABPC1, PSMA5, RBM27, PHB1, BCAP31, CPT1A, PCBP1, TBC1D10B, MATR3, MRPL34, MRPL15, AIMP1, CPSF6, NOL7, TES, ALDOA, ARCN1, ZGPAT, EIF3D, HSP90AB1, H1-4, HNRNPM, YLPM1, ATP5F1C, RBIS, RCC2, NCOA5, TFRC, PPM1B, RPL12, FAM32A, TKT, BRD9, LASP1, RPL32, SF3B1, RPS11, SND1, YTHDC1, TXNDC12, YWHAZ, RPL18A, SART1, SUN2, FEN1, RPS9, HDGFL2, EIF3B, TOP1, TMPO, RPL27A, PSMD1, POLR1F, PRKDC, GCN1, FLNA, XPOT, CCT3, RPL3, RRP1B, DTYMK, SLC25A3, MCM6, SLC1A5, COX7A2, RPL19, CCDC88C, CHD2, SNRPF, PCBP2, P4HA1, SRSF7, RPS4X, HNRNPA0, LMAN1, COX4I1, PSMC1, RBMX2, TARS1, S100A11, KRT2, ACTG1, ATP2A2, IARS1, MYO1G, SFXN1, RUVBL1, U2AF2, C19orf53, RPS17, TOMM22, HADHB, DDOST, PPIL4, ESF1, PTGES3, SRRM1, THOC5, SF3B5, DHX15, TRA2B, ICAM1, POLR2C, TMED10, RRS1, LRRC59, SUB1, SNRNP27, CEBPZ, CCAR1, PSMB1, RBM14, ARGLU1, B2M, RPL5, MDH2, ZNF593, NDUFV1, PSMD7, RPL38, ACADM, HNRNPF, PSMD4, VAPA, SLC7A5, IMMT, RPS27L, TRA2A, S100A4, STRBP, BUD31, GPATCH4, TCOF1, NKTR, FBL, IL16, PSMB10, PKM, RPL27, YBX1, NDUFS3, SDC1, HSP90B1, SRP14, XRCC6, YY1, RPA1, TUBB, MYH10, NOP56, PRPF31, COPA, PSMD3, JUP, HMGN1, IQGAP1, KHSRP, PTBP1, DSP, CHTOP, HCLS1, CALR, SLC25A6, DLAT, NDUFV2, SHMT2, TUBA1B, WDR77, PPA1, HNRNPA2B1, CHMP2A, CWF19L2, SF3A1, VCP, MRPS5, TMA16, LUC7L2, RPL14, SYNCRIP, TAPBP, H4C1, RPS6, PRDX1, RBMX, RBM26, PSME1, CFL1, NDUFS6, PPIA, EWSR1, SF3B2, SPCS2, KCTD5, RPL28, SUGP2, ENO1, PFN1, MYH9, FUBP1, NUSAP1, NFXL1, NDUFA9, CLNS1A, SNRNP200, PABPC4, NUMA1, UQCRH, LGALS1, POLDIP3, RPL10A, AGK, SLC25A11, TMEM109, SNRPA1, RPS25, PCNA, DSG1, CHCHD1, HLA-DRA, RPN2, SSRP1, XPO1, HNRNPAB, TXNL1, HNRNPL, EFTUD2, COPG1, RPS8, PDAP1, GTF2I, GAPDH, ERP29, SERBP1, SAMHD1, RARS1, RPS13, RPS15A, SLC25A4, RP9, MTA2, CHERP, CD48, COPB2, ZNF787, DDX17, SRRM2, PDIA4, RPS27, CWC25, PHB2, PSMD2, PDIA6, PAK1IP1, MCM4, NIFK, RAN, TCP1, HMGB1, RBM28, ATP5PF, CNBP, HSPB1, NUDT21, RPL7, NOLC1, DCD, CCT5, RBM39, EIF4B, ADAR, SON, PHGDH, U2SURP, RPS3A, MFAP1, TXNDC5, RPL24, EIF4A3, ELAVL1, HNRNPU, RPS28, MT-CO2, NOP58, FMR1, YWHAE, IMPDH2, NONO, TAGLN2, SV2B, RPS7, POLR2A, RBM3, RPS14, RPS2, RPS23, SNRPD2, RPL22, EIF3K, TPI1, LONP1, XRCC5, HMGB2, POLR2E, RPLP2, TRIR, EIF3I, CCDC59, NDUFB10, COX5A, PSMA6, VDAC1, EIF3E, ILF2, RPL11, LRPPRC, MRPS16, MRPS21, H1-5, PRPF38A, EDF1, ATP5ME, ALYREF, FASN, NDUFA5, TUBA4A, TAF2, PINX1, HNRNPH3, SAFB, HNRNPDL, HMGN2, SP1, EIF3F, RPS12, RRP8, EEF1D, GCDH, ATP5F1B, RNPS1, TAF15, MDK, TUFM, SLC25A5, RPL34, DDX21, SFPQ, TAOK1, BUD23, RPL23, IPO5, PRDX2, PSMD6, DDX39A, ATP5MG, WARS1, SRSF2, EEF2, EIF3A, KRT1, RBM17, RPS20, ZC3H14, PFKP, MRPL16, SRRT, SNW1, CCT8, RPS19, MRPL14, CHAMP1, RBBP4, MAGT1, MYBBP1A, ACTN4, IFI16, CCT6A, PSIP1, PRDX4, HSP90AA1, THRAP3, RPL9, ANXA6, CSE1L, ZC3H18, PEBP1, SSBP1, SLIRP, RPN1, RPS18, C1orf35, KIF11, NNT, CPSF7, RPL37A, AHNAK, RPL18, CCDC124, LUC7L3, SLTM, SNRPD1, UBAP2L, PPIG, ATP2A3, PSMA3, RPS15, IRF4, RPL8, CCAR2, RAMAC, PBXIP1, RPL13, HSPA9, EEF1G, RPL7A, SARNP, PDIA3, RTCB, TRMT10C, RPS16, MCM7, ATP5PD, CORO1A, RSRC2, SNU13, ARL6IP4, TIMM44, CD59, COXFA4, C3, CANX, MYL6, RPL30, RBBP6, RBM10, SLC3A2, EIF3H, SNIP1, EIF4A1, ADRM1, UQCRC2, PRPF40A, HNRNPR

Column: 41467_2020_15521_MOESM4_ESM.xlsx-1_23_D_vs_ctrl1_cytoplasm-Gene
Caption: phosphorylation and the IR signature are causally linked. To investigate this question, we considered SRSF**1**  Supplementary Data 1
Genes (661): IL16, TRMT10C, PCNA, MSN, CCAR2, RPL13, CCDC124, PCBP2, RBM12B, ESF1, DLAT, PDIA6, EPRS1, PTBP1, IPO5, POLR1F, PA2G4, PRP4K, NOLC1, HLA-B, TAF2, LRRC59, AHNAK, RPL35, SHMT2, RPS14, HNRNPAB, GLRX, MBD2, THRAP3, RPL10, DNAJC10, COX5A, CWF19L2, SAMHD1, DHX37, H2BC21, LGALS3, YWHAQ, GCN1, SRSF10, RUVBL2, CCT8, HADHB, POLDIP3, MYO1G, ACP1, USP36, CNBP, CHERP, YTHDC1, SNRNP70, IARS1, ICAM1, SLC25A11, MRPS5, PFKM, RBM10, PEBP1, CBX5, RNPS1, SRRM2, RAN, CCDC59, CORO1A, MCM3, HNRNPDL, ARCN1, NDUFS5, CSE1L, SSB, TBC1D10B, H1-5, RBM25, SAFB, RPS4X, LONP1, RPL8, XRCC5, PSMD6, AIFM1, TMA7, PSMC5, NDUFS2, PSMD7, RPS27, GNL3, LARP1, HMGB2, CCT6A, ILF2, PRKDC, SLC3A2, YY1, GANAB, RPS24, SEC62, SAFB2, PSMB10, NKTR, SNRNP200, EEF2, RPS3, SRSF11, SF3B5, ATP2A2, IQGAP2, STK38L, SAP18, RBM28, ERH, PSMB1, RBMX, DDB1, WDR77, PHB2, MRPS21, DDOST, RPL28, RPS25, MAP7D3, MRPS16, COPB2, ZC3H14, TAP1, WARS1, MDH2, RRP1B, PRPF38B, ATP5F1C, C19orf53, GAR1, UBAP2L, TKT, KCTD5, FLNA, PPHLN1, FASN, HMGN2, MANF, IFI16, CALR, CCT7, SSBP1, ATP5PB, FUBP1, PPA1, SCAF11, DARS1, TUBB8, RBBP6, RPL29, FMNL1, TAPBP, CD59, KRT1, NDUFB9, NDUFB10, PSMA6, RBM27, PYCR1, TCOF1, MRPL12, NDUFV2, IRF4, TUBA4A, DDX5, NFXL1, RUVBL1, POLR2B, FRG1, C1orf35, ALDOA, SSR4, PSMC1, SF3B2, PAK1IP1, FBL, SV2B, CHAMP1, RPL19, SART1, TOMM22, IQGAP1, CEBPZ, BRD9, EIF3A, RPS27A, RPS17, PSMA2, MCM5, SMNDC1, VCP, SUB1, TMSB4X, MCM4, PPIL4, CAD, SRSF6, SRSF3, EIF4A1, SLIRP, LASP1, FARSA, RPSA, RRBP1, VDAC1, NOP2, SFPQ, PFN1, HSPA8, KRT2, TMEM109, MRPL14, RPL3, MCM6, PUF60, PSMD1, EEF1B2, JAK1, RPS8, ATP1A1, LUC7L3, SRP14, MDH1, SERBP1, PRPF8, RPL11, SLC25A6, PABPC1, COXFA4, RPL35A, HNRNPH3, RBM26, RPL18, PRPF38A, HNRNPU, RPS13, RPS6, CHMP2A, PRPF40A, DSG1, ZDBF2, CCDC88C, SLC25A4, NDUFV1, RPL4, CHCHD1, PSMC4, RPS7, P4HB, PPIB, NOP56, RPL7A, PSMA3, NNT, DHX9, RRP8, BCAP31, NDUFS3, RPL21, MATR3, SRSF4, HSP90AA1, CPSF6, SARNP, RPL23A, MDK, FABP5, ILF3, U2AF1, HSP90B1, FAU, COPE, RAC2, NOP58, KHSRP, SRSF1, XPO1, CCT2, U2SURP, BUD31, NDUFS8, RPL9, DDX41, CWC25, PRPF31, RPL38, RPL36AL, ZNF787, S100A11, PRMT5, CCAR1, ATP5PO, SUGP2, HMGN1, GSTP1, PPIA, RPS15A, HNRNPR, MAGT1, RAMAC, ENO1, NUCLEOLIN, SDC1, SND1, FBLL1, POLR2A, AARS1, SLC7A5, GTF2I, MTA2, RSL1D1, RPL12, UQCRC2, RPN1, CALU, HYOU1, PKM, HNRNPD, RPL18A, H4C1, BCLAF1, MRPS18B, RPL7, PDIA5, SSRP1, SF3A1, SNRPB2, EIF2S2, EEF1G, RPS29, PSME1, RBM17, DDX23, TXN, RPS2, ACTG1, PHB1, HNRNPF, DDX17, HLA-DRA, PHGDH, ATP5MG, ATP5PF, MYL6, RPL30, RPS20, AGK, HLA-DRB1, STRBP, KHDRBS1, PTGES3, BANF1, COX5B, B2M, RPS3A, HSD17B10, TMPO, NPM1, PSMC6, U2AF2, PSMA5, LTV1, TAF15, TAGLN2, TUBB4B, EIF3E, NDUFA5, TUBA1B, RPS28, TRIM21, PTMA, SNU13, RBM39, TES, HADHA, DLD, NDUFS1, RPN2, RPL5, FUS, LCP1, SNRPF, TCP1, RPS11, TCEA1, CCT5, NUP93, RPL32, PINX1, ANXA5, LRPPRC, TFRC, LGALS1, CHD1, DHX15, RALY, GPI, HNRNPM, MYH10, SNRNP27, EFTUD2, RPL24, SNRPD2, SON, CD48, EIF3K, RPL6, FAM32A, SF3B3, SRSF9, ARHGEF2, RPL27A, PSMD11, RPA1, PCBP1, RBBP4, IMPDH2, PRDX2, MRPL45, REPIN1, NONO, EIF3L, CIRSR, ELAVL1, SNRPD3, RARS1, CIRBP, HSPA5, HNRNPUL1, SNRPD1, XPOT, TRA2A, ZGPAT, MFAP1, RPS16, RPL22, RBMX2, VDAC2, NDUFA7, PSMC2, YBX1, ZNF24, RBM15, PHF3, HMGB1, ANXA6, SRSF7, SREK1IP1, MRPS12, PSMD13, HSPB1, PSMD2, ADRM1, CPT1A, PARP1, DCD, PABPC4, ALYREF, DTYMK, SYNCRIP, TRIM28, SNW1, SLC25A3, YLPM1, HNRNPL, COX4I1, HNRNPA3, RACK1, POLR2E, ACAT1, NDUFS6, HNRNPC, PGK1, TXNDC5, TFAM, YWHAE, PNISR, ACADM, RPS18, PDIA3, ERP29, HNRNPH1, ZC3H18, RPL14, PPM1B, SLC1A5, XRCC6, C3, EIF4B, VIM, NARS1, NIFK, MRPL15, HNRNPA0, AIMP1, CANX, SPCS2, SRSF2, GCDH, EDF1, RPS9, MYH9, RCC2, EEF1D, ATP5F1B, PSMD4, LSP1, RPL34, PBXIP1, LIMD2, PDAP1, SUCLG1, LDHA, CCT3, RSRC2, RANBP1, TXNDC12, TRA2B, PPP6C, RPS27L, EIF3F, RPS19, ZC3H15, FIP1L1, KIF11, COPG1, NDUFA9, BUD23, LSM14A, RBIS, COX6C, GAPDH, H3C15, DDX21, STK38, MRPL16, S100A4, PSMC3, CCT4, COX7A2, PSMA1, ATP5F1A, PSMA7, RPL27, SRRM1, MRPL36, TUBB, EWSR1, LUC7L2, PPIG, NSA2, CFL1, EIF4A3, TRIR, LMAN1, P4HA1, RBM14, TXNL1, TUFM, YWHAZ, ARL6IP4, ARGLU1, EIF3H, UQCRH, STT3A, C19orf47, VAPA, CHD2, HNRNPA2B1, DDX46, SUN2, RPL15, DDX39A, NOL7, RPL10A, PSMD3, RAP1B, MAP4, RPL23, CLIC1, HDGFL2, TMED10, RRS1, SLTM, SNRPA1, CPSF7, ZNF326, SLC25A5, MCM7, MYBBP1A, TOP1, YWHAB, HNRNPK, KPNB1, CCDC43, RPS23, RBM3, PRDX1, HSPA9, CYC1, HCLS1, RPS21, SPTBN1, RPS5, TMA16, MT-CO2, TARS1, SFXN1, RPL31, PFKP, PRPF4, POLR2C, NAMPT, GLO1, LDHB, IMMT, COPA, NOL10, ATP5ME, HSPD1, SNIP1, ADAR, EIF3I, H1-4, HMGN4, NHERF1, TIMM44, HLA-A, MCM2, MRPL34, PDIA4, ATP2A3, RPS12, RP9, EIF3B, RPL37A, RANBP2, RPS15, RPLP2, FEN1, SF3B1, DSP, ATP5IF1, ATP5PD, ACTN4, LYAR, EIF3D, PSIP1, TPI1, NUSAP1, RTCB, CLNS1A, NUMA1, SP1, SRRT, HSP90AB1, CHTOP, ACIN1, NCOA5

Column: 41467_2020_15521_MOESM4_ESM.xlsx-1_24_SA_vs_ctrl1_cytoplasm-Gene
Caption: phosphorylation and the IR signature are causally linked. To investigate this question, we considered SRSF**1**  Supplementary Data 1
Genes (528): PCBP1, HSPA5, RPL31, KRT1, PSMA2, RPL10A, DHX15, MFAP1, SMNDC1, P4HB, ATP5F1B, MCM6, HSP90AB1, IL16, GANAB, ICAM1, HNRNPH3, TRIR, RPS21, RPL4, RPL8, SYNCRIP, RPLP2, MAP7D3, PABPC1, H1-4, ACIN1, PPIB, NONO, AIMP1, EIF4A1, CCDC59, AIFM1, TCEA1, NDUFA7, TRA2B, EIF3L, RPL35A, HSP90B1, RPS16, TMED10, LASP1, SLIRP, HSD17B10, ESF1, SNW1, SNRPA1, IRF4, RPS3A, CACYBP, RALY, EEF1B2, EIF2S2, RPS27L, SRSF1, PSMC3, CALR, RRBP1, RPL30, GAPDH, MRPS12, NDUFS1, CCDC124, RPL24, IFI16, CLIC1, NDUFA5, GSTP1, ENO1, HMGN1, C19orf53, HNRNPL, SRSF11, RPL27, EPRS1, C1orf35, RPS3, FAU, VIM, FBL, PUF60, LGALS1, HMGB2, STK38L, BCLAF1, ATP5PD, NCOA5, SRSF9, ATP5F1A, NNT, RPS27, HSPD1, RPL23, TOP1, GTF2I, AARS1, CCT7, ILF2, PABPC4, SRSF3, PRPF38B, PPIA, COX4I1, IQGAP1, DNAJC10, MRPL12, TRIM21, S100A4, SERBP1, PRPF31, RPL35, RPS14, TUBA1B, YWHAQ, TMA7, MCM3, PSIP1, EEF1G, GPI, CCT2, LRPPRC, PSMD3, TMEM109, SF3B2, EIF4B, H2BC21, RPL27A, HNRNPM, LARP1, SEC62, LSM14A, RPS9, ATP5F1C, RPL34, DDX5, RBM17, NOP58, PPHLN1, POLR2E, TXNL1, RPL7A, MAP4, CWC25, U2AF2, MATR3, SART1, RCC2, DDX39A, RPS11, LGALS3, ATP5PB, UQCRC2, TMA16, NPM1, SAP18, WARS1, SND1, SRRM2, HNRNPA0, PA2G4, SLC3A2, ATP1A1, RPS6, MT-CO2, CPSF7, PFKP, COPB2, RPL3, API5, RPS15, COPA, COX7A2, PSMA6, RPL22, HLA-A, DSP, FBLL1, YBX1, LYAR, HNRNPD, STK38, CHTOP, CCT8, MYO1G, SFXN1, POLR2A, U2AF1, ZNF326, EFTUD2, LRRC59, NIFK, RPL11, KPNB1, CD48, RBM39, TIMM44, DDX23, MDH1, RPS13, YLPM1, ELAVL1, PPIG, PTBP1, RSL1D1, RPL18A, HCLS1, HSPA9, DDX41, ANXA5, DDB1, CLNS1A, SSB, COX5A, PSMD2, ZC3H18, IMPDH2, FAM32A, ERP29, PDIA6, YWHAZ, SLC25A3, HMGB1, PSMA7, SHMT2, PDIA4, FUBP1, SRP14, HNRNPH1, SFPQ, ACTG1, PCBP2, HNRNPU, CCAR2, HNRNPA2B1, RPL10, NUCLEOLIN, RPS28, SNRNP70, MTA2, RBM25, PFKM, PFN1, RBM27, TMSB4X, RPL23A, EEF2, YWHAE, NSA2, CCAR1, HNRNPR, PHB1, HADHB, SRSF4, RPS15A, RP9, SSRP1, RPS7, PAK1IP1, SNRPF, RBM14, UQCRH, DDX21, RRP1B, DCD, PRKDC, RAP1B, STMN1, CANX, CHERP, CNBP, ARCN1, MDH2, MYL6, AHNAK, RPL32, RBIS, ACP1, DPYSL2, HNRNPC, GLRX, VCP, TXNDC12, NUSAP1, FEN1, RBM26, RPS25, FRG1, MYBBP1A, BUD31, SNRNP200, WDR77, PRPF8, HNRNPF, EWSR1, MRPL14, DSG1, CFL1, LONP1, MRPL34, SF3B3, PTMA, TES, SNRPB2, HSPA8, RBMX, NHP2, RPS4X, RPL6, SNRPD2, RBM15, PRP4K, SRSF7, PGK1, CCT5, H4C1, LDHA, EEF1D, KCTD5, TMPO, MYH9, FUS, ATP5PF, NDUFS6, RPL13, SLTM, SREK1IP1, VDAC1, PSME1, KHDRBS1, TRIM28, KIF11, LUC7L3, PSMB1, CHD1, ARHGEF2, MYH10, RPL29, PSMA1, XRCC5, NUDT21, NHERF1, POLDIP3, HSPB1, PSMD11, SF3B1, DLAT, TXNDC5, TUBB, ARGLU1, PSMC2, U2SURP, PSMC4, NKTR, DHX9, RPL5, SSBP1, PDIA3, CALU, EIF3I, DDX17, TAF15, RRP8, RPL21, MDK, PRDX2, TCP1, PRMT5, FIP1L1, ALYREF, ADAR, NOLC1, TRA2A, SRSF6, YWHAB, PSMA5, PRDX1, RPL38, ACAT1, CCT4, NDUFB10, RAN, HYOU1, RPS29, TKT, EIF3E, EIF4A3, HLA-DRB1, RPS18, ATP5ME, SNRNP27, PDAP1, NOP2, HMGN2, PEBP1, ZC3H14, RPS17, MYDGF, RPS23, CPSF6, SAFB, PHGDH, ZNF593, RPS5, HNRNPUL1, RBM28, RACK1, SNU13, TPI1, SUB1, RPL36AL, ATP5PO, RPL18, RPS24, PHB2, RPS2, RBM12B, CORO1A, TRMT10C, MCM7, TUBB4B, LUC7L2, NOP56, S100A11, NDUFS3, XRCC6, IMMT, FASN, RPS20, EDF1, DARS1, HADHA, PDIA5, EIF3A, C3, PSMD4, GNL3, TXN, RPL12, UBAP2L, SRSF2, SRRM1, RPL9, MCM4, RPN1, COPG1, SPCS2, PRPF38A, HNRNPDL, PSMC5, ACADM, GAR1, RPS8, CCT3, RPL7, SF3A1, CBX3, THRAP3, MCM2, EZR, ILF3, PARP1, PSMA3, RTCB, RPL19, BUD23, COXFA4, SLC25A5, ALDOA, FLNA, RUVBL2, PINX1, LMAN1, VAPA, H3C15, ERH, LDHB, PRPF40A, RPS27A, SLC25A11, SARNP, RPL15, COX5B, KHSRP, RPS12, PYCR1, RPL14, CBX5, EIF3B, RBBP4, SRSF10, FARSA, PKM, ANXA6, HSP90AA1, HNRNPA3, RPS19, RBMX2, RPL28, RRS1, MSN, BANF1, VDAC2, ACTN4, DLD, TUFM, SRRT, B2M, RPSA, ADRM1, LSP1, KRT2, H1-5, RBM10, PPM1B, HNRNPK, RAC2, SNRPD1, SUCLG1, TAGLN2, HNRNPAB, CCT6A, FABP5, NARS1, SNRPD3, RBM3, CIRBP, TUBA4A, RUVBL1

Column: 41467_2020_15521_MOESM4_ESM.xlsx-1_25_SD_vs_WT_nucleus-Gene
Caption: phosphorylation and the IR signature are causally linked. To investigate this question, we considered SRSF**1**  Supplementary Data 1
Genes (741): ANP32E, CORO1A, MYO1G, MRTO4, USP39, RPL18, SAFB2, RPL8, SPIN1, CENPC, CCDC43, COX6C, LASP1, RPL12, ALYREF, SMARCE1, SSB, RRP12, KPNB1, PUF60, RRP8, SSBP1, MRPL50, PPIG, HNRNPA3, ATP5PO, CD48, HNRNPK, DDX54, RPSA, HCFC1, SERF2, IFI16, TOP2A, STK38, RBM28, RPL24, TAOK1, HP1BP3, ALDOA, DHX9, HMGB3, RPS9, RRP9, ENO1, CBFB, MSN, SNRPF, NOP16, IKZF3, GEN1, ZC3H18, DEK, TXNDC5, EIF6, CCAR1, FAM32A, PHF3, SUGP2, REPIN1, XRCC6, PNISR, VARS1, RPA1, LGALS1, COPA, RBM8A, SPOUT1, ESF1, TAF15, PFKM, COX5A, PRDX2, FAU, AHNAK, HNRNPC, SREK1, RBM14, PARP1, PHF6, POLR2E, SARNP, DDX17, HLA-DRB1, PBRM1, EBNA1BP2, HMGB1, RPS15A, SMC2, PHB2, ATP5F1B, FEN1, TCP1, LDHA, CHD4, FTSJ3, ILF3, NKTR, PRPF31, SF1, PRMT5, MATR3, HNRNPD, MRPL4, SNW1, RBM34, RBM17, SART1, DAZAP1, B2M, RPS18, UBTF, ARHGEF2, RPS20, SMC3, RPS5, NDUFA9, RPL32, EFTUD2, MCM6, RBM10, ZNF24, RPL27, RUVBL1, RPS12, LBR, MAP7D3, CCDC88C, RPS23, GAR1, SRRM1, EIF4B, RPL4, HNRNPM, STAT1, COPB2, HDGF, LLPH, FRG1, RPL5, BUB3, ZC3H14, ATP5F1A, SMCHD1, NOP10, THYN1, PRPF3, KCTD5, RRBP1, SLTM, PRPF38A, LARP7, H4C1, H1-3, SHMT2, NHERF1, RCC1, SRSF10, BUD31, THOC2, GTF2I, RPL18A, BCLAF1, GSTP1, SUB1, HSP90B1, SF3B3, SURF6, SERBP1, DNAJC10, SNRPD1, NOC3L, TUBA1B, MRPL12, CHTOP, MTA2, EEF1D, MDK, MCM5, VIM, NDUFS6, NOL7, GNL3, PHB1, RPLP2, API5, RPS15, SRRT, YWHAZ, CEBPZ, ZC3H11A, UTP18, ZGPAT, COPG1, MRE11, DHX37, EEF1B2, UQCRC1, SLC25A6, SRSF11, RPL6, NDUFB9, HMGN3, ZNF326, DHX15, SF3B5, HNRNPH2, DDX18, PAICS, GADD45GIP1, STK10, H1-4, COX5B, CYCS, CDC5L, NIFK, KDM2A, SMC1A, RPL15, RIOX2, SMARCC2, SAFB, PAK1IP1, PABPC4, CCT3, RANBP2, ILF2, PDIA6, PRDX6, DKC1, EEF1G, MRPL49, RPL14, MRPL2, RACK1, HNRNPH1, BAZ1B, MFAP1, PABPN1, TRA2A, HNRNPR, ZFP64, PCBP1, RP9, TPR, SLC25A1, SMARCA5, RSL1D1, SLC25A3, POLDIP3, CBX4, PPIL4, PSPC1, ARCN1, HADHA, CCT5, PDCD11, CWF19L2, NDUFV1, NNT, RAD21, MYBBP1A, KRT1, RPL30, RPL23A, POLR2C, C19orf53, MAP4, DDB1, ZCCHC9, TUFM, MT-CO2, PTBP1, SRPK2, SUN2, CCT7, SNRPC, TRIP12, SP110, RALY, PRDX1, H1-10, ZNF768, RRP1, PFKP, SMARCD2, CCT6A, DPY30, BRD9, TRIM28, NCBP2, SRRM2, RPS7, UQCRH, RPL31, ZSCAN21, THRAP3, RPS6, AIFM1, H1-5, GPATCH4, CORO1C, EHD1, KRT2, TCERG1, SUPT16H, STK38L, MDH2, MRM3, CNBP, RPL29, MRPL51, LYAR, HMGB2, CIRSR, BPTF, MRPL45, MCM4, NOP58, SF3B1, CHMP2A, UTP20, ARPC1B, LUC7L2, COXFA4, RTCB, RBM15, NUCLEOLIN, PRP4K, RPL28, PPM1B, HMGN2, SNRNP70, SRSF6, ZNF787, RBM5, PCNA, SRSF3, EEF2, CXXC4, ERP29, DDX23, RPL27A, LTV1, TKT, SNRPE, TUBB, HSPA9, ARL6IP4, PSIP1, MSH2, PFN1, CANX, SPTBN1, LRRC59, COX7A2, RPS2, HNRNPUL1, CLK4, CENPV, ACTG1, ANXA6, NAT10, NDUFV3, ZNF691, TXNDC12, UBAP2L, PCBP2, EIF4A3, DDX1, PPA1, PDIA3, RPL22, RPL3, VDAC2, CETN2, PRPF8, SMC4, DYNC1H1, HSP90AA1, ARID2, EIF2S2, RPS19, YBX1, TOP1, HNRNPU, DIMT1, RPS14, S100A4, SMARCA2, BUD23, SNRNP27, MRPL34, GPX4, PRPF38B, SRSF5, GLDC, PPIF, MRPL39, MYL6, GTPBP4, TMED10, CCDC47, RPN1, CYC1, ZBTB7B, LMNA, PPIB, CHERP, CPSF6, SNRPB2, MSH6, FBLL1, RAN, TAGLN2, INTS3, SF3B2, DNAJB11, SNIP1, RPL38, COIL, IQGAP1, SRSF2, NOP56, NFX1, PGAM5, CCDC137, YTHDC1, RFC1, SON, BANF1, TCEA1, NOL10, RPS3, SNRPA, DDX50, NOP2, CBX3, MRPL1, APEX1, WARS1, ACTL6A, CBX8, POLR2B, CCT2, PDIA4, RRP1B, HSPD1, MECP2, GAPDH, METAP1, RBM26, DNTTIP2, HNRNPDL, HMGA1, MRPL3, RPL37A, TRIM25, IMMT, CAMK2D, NKRF, CLK3, ELAVL1, PGK1, RPL7A, RBM3, MRPL21, EZR, ADAR, CPSF7, RPL11, HMGN1, CHD1, GTSF1, CHD2, REST, H1-2, RPL36, RBMX2, POLR2A, CBX5, SSRP1, NDUFS5, RPL23, SND1, MBD2, SLC25A5, TMPO, RPL19, NDUFA5, MRPL20, DDX5, SNU13, TPI1, XRCC5, SF3A1, NDUFS2, TBC1D10B, PRDM2, KIF11, BAZ2A, SNRNP200, NOC2L, PRPF4, PKM, BLM, IRF4, YY1, YLPM1, RBBP4, RPS4X, DNMT1, DLAT, HNRNPA0, U2SURP, KHDRBS1, SF3A3, CMAS, PINX1, SUPT5H, PPIA, RPS8, NUSAP1, IKZF1, GLYR1, TRIM21, ZCCHC17, RPS24, TRA2B, TMEM109, TEX10, RPL7, TOMM22, RNPS1, NSA2, CHAMP1, LMNB1, RPL35, WDR5, DNAJC19, TES, NCOA5, SPCS2, HSPB1, ATP5F1C, SEPTIN7, RBM22, SMNDC1, PHF5A, ACAT1, RBM4, MKI67, LUC7L3, VAPA, CCT8, ZC3H15, EIF4A1, CCT4, TMA16, IL16, HNRNPL, H3-7, FUBP1, INPP4A, C3, DLD, HNRNPAB, CELF2, NPM1, LIG3, MRPL37, PNN, CRIPT, KIF2A, RAC2, HSP90AB1, DNAJC9, CWC22, MCM3, C1orf35, SREK1IP1, MAZ, PDIA5, RPL35A, RPL13, COX4I1, PTPN6, HNRNPA2B1, FIP1L1, EIF3A, ZNF638, PRPF40A, ZFR, NDUFS3, RPS11, NUMA1, RCC2, SRSF9, TPX2, PPHLN1, HSPA5, PHIP, RPS3A, MYH10, RPL10A, DDX41, WDR43, ACP1, KHSRP, TOP2B, THOC1, MRPL14, MRPL24, ISG20, NONO, MCM7, HSPA8, SRSF1, NUDT21, RPL10, RPS27A, MYH9, MRPL15, MRPL58, SRSF7, TXN, RPS28, POLR1F, NDUFB10, NDUFS1, TUBB4B, SMARCA4, H3C15, NUP93, CCDC86, U2AF2, PRPF6, VDAC1, PRKDC, SNRPD3, HADHB, RPL21, IMPDH2, ARGLU1, TARDBP, RPL9, FKBP11, RBMX, U2AF1, UQCRC2, SRPRA, DCD, RBM39, DDX46, RPS25, LONP1, EWSR1, RSRC2, ACIN1, HNRNPF, ALKBH5, XPC, ERH, NFXL1, NOLC1, SUCLG1, RPL34, CCDC59, LMNB2, NOL6, NHP2, PA2G4, RRS1, WDR77, DDX21, LSM14A, YWHAQ, AHCTF1, DDX39A, FLNA, P4HB, TFAM, SCAF11, SFPQ, CWC25, VCP, EDF1, TRIR, SSR4, HLA-A, LIMD2, RPS17, RAP1B, TMA7, MANF, HLA-DRA, SNRPA1, ZNF675, RBM27, MPG, RPL36AL, RBM25, RBBP6, NDUFA7, RPS16, ATP5PD, PSMA7, UHRF2, DDX52, MACROH2A1, RUVBL2, WIZ, CTCF, TCOF1, PABPC1, SFXN1, HNRNPH3, PRPF19, TPT1, FUS, CIRBP, MRPL43, POGZ, SRP14, ZNF593, THOC5, SNRPD2, RPS29, FBL, DARS1, TIA1, SAP18, SYNCRIP, CFL1, EIF2S1, SRSF4, CRIP1, HMGN4, TAF2, RPS13, H2BC21

Column: 41467_2020_15521_MOESM4_ESM.xlsx-1_26_SA_vs_WT_nucleus-Gene
Caption: phosphorylation and the IR signature are causally linked. To investigate this question, we considered SRSF**1**  Supplementary Data 1
Genes (635): RPRD1B, KIF2A, CHD1, RPL14, TAGLN2, TUFM, SF3B1, MRPL46, DNAJC19, SNRPA1, CRIPT, KRT2, DNAJC10, DDX52, ZNF326, GAPDH, MCM3, STAT1, DYNC1H1, PA2G4, LGALS1, PRPF40A, KPNB1, PRDM2, MDH2, SUB1, HMGN1, RRBP1, RBM17, HLA-A, LGALS3, DNAJC9, RBM14, HNRNPAB, RPS14, PPIB, NDUFB10, SNRPB2, SON, MCM6, SYNCRIP, DKC1, CIRBP, ALYREF, RPL9, FKBP11, EFTUD2, SRRT, MYH9, TAF15, HLA-DRB1, RANBP1, ANP32E, SMC4, ZNF593, PRPF38B, RPL7A, PPM1B, DPF2, CCAR1, COXFA4, SNRPC, SERBP1, PKM, C3, BUD31, ACTL6A, EWSR1, H1-10, CCDC59, SRSF1, MRPL14, PCBP2, MYBBP1A, DNAJB11, SF1, RPL6, RTCB, HNRNPR, MFAP1, BLM, VDAC2, SMARCA5, PNN, XRCC5, MRPL50, IKZF1, ARCN1, CBFB, FLNA, SFPQ, U2AF1, TMEM109, CCT3, DPY30, PGK1, HMGN2, HNRNPA3, CFL1, CCDC86, KHSRP, RPS23, PRP4K, RPS20, RPS11, LIMD2, COX7C, SNU13, LYAR, NUP93, RBM26, PBRM1, SART1, SRSF3, CYCS, COX5B, ATP5F1B, NOC3L, RBM27, SNRPF, ATP5PO, H1-5, H3C15, ERP29, RPL8, AIFM1, RACK1, NPM1, GTF2I, MSN, CCT4, NOP2, RPS25, RBM8A, DRAP1, NONO, NUDT21, RBM39, HNRNPUL1, USP39, RPL34, CPSF7, DAZAP1, GNL3, RPL10, CNBP, RPS19, IL16, P4HB, DLAT, HMGB2, STK10, ACIN1, RPL21, RBM15, LIG3, MYO1G, PAICS, TOP2B, SRSF9, PPIL4, HNRNPH1, SNRPD2, SUPT5H, TCP1, FIP1L1, SAFB, YWHAZ, IQGAP1, NHP2, PFKM, SLC25A5, POLR2E, NDUFS1, RPL35, TXNDC12, SMCHD1, NUMA1, TMA7, TES, BAZ1B, EEF2, ARHGEF2, SMARCE1, CCDC47, SPTBN1, SEPTIN7, SSBP1, HMGN4, MRPL21, ATP5F1A, RCC1, NHERF1, PDIA5, DDX21, ZNF24, VDAC1, YWHAQ, FAU, SF3B3, ILF3, BCLAF1, RALY, CREB1, RPL35A, NDUFS5, CCT7, SLTM, RPS15A, TOMM22, RPL23, RPS28, RPL22, ATP5PD, RPS3, RPS16, SNRNP70, PPIF, PABPN1, SMC2, RPL11, BANF1, CETN2, RPL18A, RPL3, VARS1, NDUFS3, YTHDC1, COX4I1, CCT5, TRIM28, ILF2, MECP2, SAP18, ZC3H18, CCT8, DEK, GTPBP4, RPS2, PRDX6, MCM7, TRA2A, MRPL34, RUVBL1, ACTG1, PAK1IP1, ELAVL1, RPL23A, KIF11, S100A4, DDX54, HMGB3, CHD4, NOP10, STK38, MATR3, ALDOA, HSPA5, CANX, ISG20, PCNA, FRG1, ACP1, EIF2S1, HNRNPU, RCC2, EEF1B2, HNRNPF, HADHA, EIF2S2, POLR2B, IMMT, ANXA6, YBX1, LDHA, CMAS, BUB3, GAR1, SRRM1, PRPF4, SRSF10, RRS1, RPL12, TKT, ZC3H15, PDIA3, CXXC4, CTCF, PCBP1, RPS24, TRIR, POLR2A, RBM25, UQCRC1, RPL7, PRMT5, REPIN1, COX5A, RPLP2, RUVBL2, TMPO, RPS13, TIA1, POLR1F, C19orf53, RRP9, XPC, HNRNPK, PABPC4, RAP1B, UQCRC2, HNRNPM, CCT6A, RPS17, SSRP1, LUC7L3, SPIN1, GLDC, TPT1, SMC3, CELF2, UQCRH, DDX46, SHMT2, WDR5, LRRC59, RRP8, KRT1, CHAMP1, TCOF1, RPN1, TRA2B, EIF4A1, SNW1, DSP, HSPD1, MRPL12, TBC1D10B, RPS18, SMARCD2, RPS12, RP9, RPL5, RPL29, PFN1, NOLC1, HNRNPA2B1, MYL6, CBX3, ARPC1B, DDX39A, NDUFA5, CEBPZ, ZNF787, COX7A2, LSP1, HDGF, UBTF, NNT, B2M, SNRNP27, PPHLN1, DDX18, NFXL1, ADAR, ARPC3, SNRPD1, TUBB, RPS9, TCERG1, HCFC1, CHERP, SNRPD3, VIM, MDC1, UHRF2, SRSF6, MAP7D3, RPL24, SSB, SNRNP200, TRIP12, PTBP1, PRPF8, PRDX2, HSPB1, DHX37, VCP, H4C1, RPL18, ACAT1, DNMT1, KHDRBS1, IFI16, VAPA, DDX17, MCM4, MAP4, HSP90B1, PRPF38A, SRSF2, TAF2, SMARCA4, RPS8, RPS7, RPL4, PSPC1, RBBP4, PHB2, PPA1, CPSF6, HNRNPA0, HNRNPH3, PFKP, EIF3A, SRRM2, RPS5, THRAP3, API5, SUCLG1, SNRPA, RBMX, WARS1, TFAM, PRPF31, TUBB4B, BUD23, PPIA, RAN, HSPA8, CHMP2A, DARS1, HADHB, SMC1A, H1-2, PPIG, NIFK, HMGB1, CORO1A, KCTD5, EDF1, PUF60, NOP58, ARGLU1, RPL13, DDB1, ALKBH5, EEF1D, SRP14, IKZF3, SF3B2, SNIP1, RANBP2, ATP5F1C, TOP1, SRSF7, RPL30, UTP18, DDX1, HNRNPL, LSM14A, EEF1G, MAZ, MDK, LUC7L2, RPL38, HNRNPD, NDUFV1, DHX9, PDCD11, LASP1, KDM1A, PRKDC, HSP90AB1, MBD2, CDC5L, APEX1, COIL, PARP1, EIF4B, MSH2, SMARCA2, IMPDH2, LMNB2, TMED10, ERH, NOC2L, EIF4A3, PABPC1, RPL19, PRPF19, POGZ, NOP56, STK38L, TCEA1, TRIM25, RPS27A, AHNAK, RAD21, NOL6, MRPS18A, PTPN6, RPL31, HSP90AA1, AHCTF1, PDIA4, POLDIP3, DDX23, IK, XRCC6, NDUFV3, PDIA6, TOP2A, DDX5, FUBP1, RSL1D1, MTA2, LMNB1, SRPRA, SPOUT1, CBX5, THYN1, YY1, NUSAP1, TXN, ZNF638, DDX41, HSPA9, SF3B4, TPX2, DNTTIP2, TRAP1, MYH10, NUCLEOLIN, EHD1, RPS4X, TRIM21, RPSA, RPL10A, FEN1, TARDBP, MRPL15, DLD, ZC3H14, SF3A1, RPL32, H1-4, INPP4A, NKTR, SUPT16H, ZFR, WDR77, CORO1C, TMA16, RFC1, EZR, TPR, SMARCC2, GLYR1, SPCS2, GSTP1, PHIP, RIOX2, FBL, PSMA7, PRPF3, U2SURP, RPS6, HNRNPC, SND1, PSIP1, NOL10, SREK1, PINX1, TPI1, DCD, RBMX2, SF3A3, MT-CO2, NSA2, WIZ, UBAP2L, MRPL39, LMNA, SRSF11, HP1BP3, RPL27A, RBM10, CHTOP, HNRNPDL, FUS, PHB1, TUBA1B, GPX4, SERF2, COPA, FAM32A, ESF1, CD48, RPL28, NUP210, IRF4, NDUFS6, SCAF11, TXNDC5, RRP1B, HMGA1, RBM34, RBM3, RPL27, FBLL1, C1orf35, SARNP, DHX15, YLPM1, LONP1, RPS29, CCT2, PRDX1, NCOA5, MKI67, RPS3A, U2AF2, SREK1IP1, MRPL43, RPL36AL, ZC3H11A, SFXN1, NDUFA7, ARID2, CWC25, LBR, SNRPE, RPL15, ENO1
